Paper: PMC3148560
Source: Rummagene, which extracts columns of genes from supplementary tables. Genes are given as human symbols even where the study used another organism, and not in the table's order.

Column: 1756-0500-4-232.nxml--Gene_s
Caption: To apply our new test statistic to empirical data, we re-analyzed 690,566, 748,881 and 709,54**2**  Ranking of previously reported candidate genes in Human HapMap2 dataNCOA1, ADCY3SNTG1ITGB4BP, CEP2, SPAG4SYT1RSBN1CPEB2FZD6CHST5, ADAT1, KARSLARGENCDN, TEKT2LCTCYP3A5SLC24A5OCA2TYRP1ERBB4NRG3ODF2ACVR1PDE11ABLZF1, SLC19A2SLC30A9PCDH15SLC44A5SULT1CADH clusterFLJ32745, EDAR
Genes (20): ERBB4, ODF2, SLC30A9, LCT, SLC24A5, SNTG1, CPEB2, NRG3, ACVR1, SLC44A5, LARGE1, SYT1, SULT1C4, OCA2, TYRP1, FZD6, PDE11A, CYP3A5, RSBN1, PCDH15
